Paper: PMC8517509
Source: Rummagene, which extracts columns of genes from supplementary tables. Genes are given as human symbols even where the study used another organism, and not in the table's order.

Column: Table_2.xlsx-Table_S2-Table_S2_257_autophagy-related_genes_used_in_this_study
Caption: patients from TCGA. We also obtained 257 autophagy-related genes from a public database ( **Table S2**)  Click here for additional data file
Genes (221): AMBRA1, APOL1, ARNT, ARSA, ARSB, ATF4, ATF6, ATG10, ATG101, ATG12, ATG13, ATG14, ATG16L1, ATG16L2, ATG2A, ATG2B, ATG3, ATG4A, ATG4B, ATG4C, ATG4D, ATG5, ATG7, ATG9A, ATG9B, ATIC, BAG1, BAG3, BAK1, BAX, BCL2, BCL2L1, BECN1, BID, BIRC5, BIRC6, BNIP1, BNIP3, BNIP3L, CALCOCO2, CAMKK2, CANX, CAPN1, CAPN10, CAPN2, CAPNS1, CASP1, CASP3, CASP4, CASP8, CCL2, CCR2, CD46, CDKN1A, CDKN1B, CDKN2A, CFLAR, CHMP2B, CHMP4B, CLN3, CTSB, CTSD, CTSL, CX3CL1, CXCR4, DAPK1, DAPK2, DDIT3, DIRAS3, DLC1, DNAJB1, DNAJB9, DRAM1, EDEM1, EEF2, EEF2K, EGFR, EIF2AK2, EIF2AK3, EIF2S1, EIF4EBP1, EIF4G1, ERBB2, ERN1, ERO1A, FADD, FAS, FKBP1A, FKBP1B, FOS, FOXO1, FOXO3, GAA, GABARAP, GABARAPL1, GABARAPL2, GAPDH, GNAI3, GOPC, GRID1, GRID2, HDAC1, HDAC6, HGS, HIF1A, HSP90AB1, HSPA5, HSPA8, HSPB8, IFNG, IKBKB, IKBKE, IL24, IRGM, ITGA3, ITGA6, ITGB1, ITGB4, ITPR1, KIF5B, KLHL24, LAMP1, LAMP2, MAP1LC3A, MAP1LC3B, MAP1LC3C, MAP2K7, MAPK1, MAPK3, MAPK8, MAPK8IP1, MAPK9, MBTPS2, MLST8, MTMR14, MTOR, MYC, NAF1, NAMPT, NBR1, NCKAP1, NFE2L2, NFKB1, NKX2-3, NLRC4, NPC1, NRG1, NRG2, NRG3, P4HB, PARP1, PEA15, PELP1, PEX14, PEX3, PIK3C3, PIK3R4, PINK1, PPP1R15A, PRKAB1, PRKAR1A, PRKCD, PRKCQ, PRKN, PTEN, PTK6, RAB11A, RAB1A, RAB24, RAB33B, RAB5A, RAB7A, RAC1, RACK1, RAF1, RB1, RB1CC1, RELA, RGS19, RHEB, RPS6KB1, RPTOR, RUBCN, SAR1A, SERPINA1, SESN2, SH3GLB1, SIRT1, SIRT2, SPHK1, SPNS1, SQSTM1, ST13, STK11, SUPT20H, TBK1, TM9SF1, TMEM74, TNFSF10, TP53, TP53INP2, TP63, TP73, TSC1, TSC2, TUSC1, ULK1, ULK2, ULK3, USP10, UVRAG, VAMP3, VAMP7, VEGFA, VMP1, WDFY3, WDR45, WDR45B, WIPI1, WIPI2, ZFYVE1

Column: Table_2.xlsx-Table_S5-Table_S5_Differentially_expressed_genes_between_high-risk_and_low-risk_group
Caption: patients from TCGA. We also obtained 257 autophagy-related genes from a public database ( **Table S2**)  Click here for additional data file
Genes (146): ABCA3, ACTL8, ALOX15, AREG, ARG1, ARNT2, BCL2, BEX1, BIRC2, BPIFA1, BPIFB1, BPIFB2, BTNL9, C6orf58, CAPN6, CCDC146, CCL19, CD79A, CD79B, CD8B2, CKM, CLDN10, CLDN3, CLIC6, CLU, CRABP1, CRISP3, CSF2, CSN3, CXCL8, CYP26A1, CYP27A1, CYP4B1, CYP4X1, DEFA5, DEFA6, DERL3, DHRS2, DMBT1, DMRTA2, EPGN, FABP4, FAM3B, FGF19, FGF3, FGFBP2, FMO2, FMO3, FOLR3, FOXA1, GABRP, GDPD2, HLF, HSPB3, IGFBP6, IGFL1, IGLL5, IKZF3, IL17RB, IL1A, IRAG2, ISG15, JAML, JCHAIN, KCNE3, KRT24, KRT38, KRT81, KRT84, LCE3C, LOC102724971, LTF, MAP7D2, MEI1, MGAT3, MS4A1, MSMB, MT2A, MUC4, MUC5B, MYB, MYH1, MYL3, NEFH, NOS2, NOTUM, NPS, NRG1, ODAM, ODAPH, OLFM1, PAEP, PARM1, PAX1, PCP4, PDIA2, PIGR, PKDCC, PLA2G2D, PLAC8, PNLDC1, POU2AF1, POU2AF3, PRELP, PRH2, PRR4, RAB42, RNF212, SACK1E, SCGB2A1, SCGB2A2, SCGB3A1, SERPINB11, SERPINB12, SH2D5, SHISA2, SIM2, SLC22A1, SLC34A2, SLC44A4, SLC60A1, SLC7A2, SOST, SOSTDC1, SPANXB1, SPIB, STAG3, STATH, STRIT1, SYCP2, SYNGR3, TCIM, TF, TFF1, TFPI2, TKTL1, TMEM150C, TMPRSS2, TNFRSF17, TNNC1, TNNC2, TNNT1, VCAM1, VPREB3, WNK2, YAP1
